Paper: PMC11270488
Gene lists read by software from the paper's tables and supplementary files (Rummagene). Names were converted to human gene symbols, whatever the organism studied; row order is not kept.

Column: cjh-45-05-417.nxml-表3-髓系
Genes (7): FCGR1A, MPO, CD33, FUT4, CD14, KIT, ANPEP

Column: cjh-45-05-417.nxml-表4-免疫表型
Genes (8): CD8A, ANPEP, MPO, CD5, MME, KIT, CD33, CD34
